Gene lists read by software from the paper's tables and supplementary files (Rummagene). Names were converted to human gene symbols, whatever the organism studied; row order is not kept.

Genes (31): CCL2 CCL3 CCL4 CCL5 CD14 CD163 CRP CSF2 CXCL8 IFNG IL10 IL13 IL15 IL17A IL18 IL1A IL1B IL2 IL21 IL22 IL27 IL31 IL4 IL5 IL6 IL7 IL9 LBP MPO SERPINA1 TNF
Column: 41467_2024_49317_MOESM5_ESM.xlsx-Supp_Fig2-Unnamed_0

Genes (31): CCL2 CCL3 CCL4 CCL5 CD14 CD163 CD4 CRP CSF2 CXCL8 IFNG IL10 IL13 IL15 IL17A IL18 IL1A IL1B IL2 IL21 IL22 IL27 IL31 IL4 IL5 IL6 IL7 IL9 LBP MLC1 TNF
Column: 41467_2024_49317_MOESM5_ESM.xlsx-Supp_Fig4-Unnamed_0

Paper: PMC11214617
